Paper: PMC5375024
Gene lists read by software from the paper's tables and supplementary files (Rummagene). Names were converted to human gene symbols, whatever the organism studied; row order is not kept.

Column: v1.xml-Table_2-Specificity
Genes (11): BTLA, CCR7, CD14, CD160, CD19, CD28, CD4, CD8A, CTLA4, IL7R, KLRG1
